Source: Rummagene, which extracts columns of genes from supplementary tables. Genes are given as human symbols even where the study used another organism, and not in the table's order.

Genes (9): C12orf57, C2, C3, C4A, C5, C6, C7, C9, CNDP2
Column: gb-2004-5-11-r91.nxml--Element_name
Caption: 3 CN-enhanced were also shown to be associated with C-only inductive model genes (Table **5**)  Motifs that are over-represented in Model 3 CN-enhanced or in the C-only inductive modelCN1CN2C1C2C3C4C5C6C7C8C9C10C11

Paper: PMC545782
